Gene lists read by software from the paper's tables and supplementary files (Rummagene). Names were converted to human gene symbols, whatever the organism studied; row order is not kept.

Genes (7): KDM5A, IDH2, KDM1A, IDH1, BRD4, EZH2, DNMT1
Column: 13287_2022_Article_2852.nxml--Enzyme
Caption: inhibitor of DNMT, 5-Aza-2'-deoxycytidine (also known as decitabine), is effective in delaying BMSC aging [**3**]  Epigenetic drugsDNMTIDH1IDH2SUV39h1/2EZH2KDM5ALSD1HDACI/IIHDACIIIBRD4

Paper: PMC9109405
